Paper: PMC10681391
Gene lists read by software from the paper's tables and supplementary files (Rummagene). Names were converted to human gene symbols, whatever the organism studied; row order is not kept.

Column: medi-102-e35913-s001.docx-0-symbol
Genes (25): ANP32A, ASRGL1, AVPR1B, BST2, CHMP1A, GORASP1, GPR35, GRIK5, HNMT, HNRNPA2B1, IL13RA1, LRRK1, METTL9, PIGT, PLAGL1, PNPO, RHOA, ROGDI, RTN3, RTN4, SCD5, SEMA4A, SRF, TFE3, TGFA

Column: medi-102-e35913-s001.docx-0-symbol_1
Genes (25): ADAM19, BCL7C, CEND1, CES2, DPYSL3, ELN, FGL1, GCLM, IL17RC, KCNC4, MX2, NUDT13, NXPH3, PHF21A, PICK1, PLCB3, PNMA3, PRKACA, SEMA3F, SHANK1, SLC17A5, TERT, TET3, TGIF1, YEATS2

Column: medi-102-e35913-s001.docx-0-symbol_2
Genes (24): ANGEL2, ARL4C, BCAM, C9orf78, CD6, DDX23, DDX27, EVPL, EVX1, FOXB1, GDNF, KLRB1, KLRF1, LSS, MYO1C, OGFR, RNF126, RPS27, SH2D2A, SOCS2, TAOK2, TLE5, UBXN1, ZC3H15

Column: medi-102-e35913-s001.docx-0-symbol_3
Genes (25): CCDC28A, CCL24, CD247, EPHX3, GIPR, HDAC7, HOPX, NCAPH2, NMB, POLG, POU3F3, RCN2, RGS9, RORA, S1PR5, SIGIRR, SLC38A1, SMC5, SRPK2, ST3GAL1, SYNE2, TRPV2, WIPF1, ZNF148, ZZEF1
